Paper: PMC5339807
Gene lists read by software from the paper's tables and supplementary files (Rummagene). Names were converted to human gene symbols, whatever the organism studied; row order is not kept.

Column: srep43958.nxml--Gene_code
Caption: **Table 3**  Genes with significantly altered expression according to functional groups in distal (ischemia-affected), mid (border zone of ischemia) and proximal (not ischemia-affected) anterior wall regions of the heart at 5 h (group r-I/R [5 h]) or 24 h (group r-I/R [24 h]) after repetitive ischemia/reperfusion (r-I/R) without subsequent myocardial infarctionMidFAIMSHISA2TNFRSF12ACLU/APOJCASP3ADRA 1BNOS2GSSHSF4TRAP1/HSP75HIF1-αTXNERCC4/XPFLIG1CNN1MYL1KCNT2CAMTA2ATP2B3CAMKK2AGTMYOCCOL4A2GATA4MEF2cPKCSELL/LECAM 1CXCL10CAPN2HK2APODMSTNFGF16NFKBIBCTGFTYK2CREBMAPK1/ERK2STAT1
Genes (31): AGT, APOD, ATP2B3, CAMKK2, CAMTA2, CAPN2, CASP3, CCN2, CNN1, COL4A2, CREB1, CXCL10, FAIM, FGF16, GATA4, GSS, HK2, HSF4, KCNT2, LIG1, MSTN, MYL1, MYOC, NFKBIB, NOS2, PRRT2, SHISA2, STAT1, TNFRSF12A, TXN, TYK2
